Paper: PMC2775948
Source: Rummagene, which extracts columns of genes from supplementary tables. Genes are given as human symbols even where the study used another organism, and not in the table's order.

Column: pone.0007916.s006.xls-Sheet1-Unnamed_2
Caption: mass spectra were collected and analyzed. 1,031 unique proteins were identified with high confidence (**Table S1**)  Summary of all proteins identified in mouse plasma.(0.46 MB XLS)  Click here for additional data file
Genes (839): NOL9, SHISA5, SCAF8, RARG, THBS1, PARP1, ENC1, HOXC6, AZGP1, SACK1B, EFNA1, ZZEF1, COL24A1, NTN3, F13A1, ITIH1, ADAM15, KHSRP, PZP, CDCA2, CTSS, MERTK, CD48, SYCN, COL2A1, MMRN1, AHSG, ATP7A, BPGM, ANGPTL6, FCGR2B, CTSL, NBEA, RXFP3, COL5A1, EIF4EBP1, CKAP5, MTCL2, WDR45B, PSMA2, SERPING1, FGL2, STIP1, ANGPTL3, APCS, OSBPL6, GP1BA, C1QA, ABRACL, HERC4, ALPL, IL18BP, CRAMP1, APOC1, FLT4, AGA, C9, TNKS, HBA1, EIF4B, CHIT1, PRDX1, MICALL2, LSP1, LYZ, ADAMTS3, SERPINA1, MFAP4, TGFBR2, POLI, BCAR3, TFF1, NPTXR, VPS13B, BIRC6, CILP, HRC, CHGB, AHCYL1, ADAM12, PER3, PRDX2, CPB2, PKM, ADIPOQ, ZNF276, FTL, TRIM28, LCAT, GGH, EEF1A1, ACP1, FABP3, KIF21A, COL11A2, KRT2, TENM4, CDH13, SPART, CTSB, NYNRIN, MATCAP2, AFM, CLCF1, MAP2K4, COPS9, TRIP11, MEGF6, DHX29, C8B, MMP2, AP3D1, COL7A1, ITIH4, PTGDS, MYH9, WDR89, RALGAPB, KRTDAP, LCN2, TTF2, COL19A1, SURF1, IGFBP6, PREX2, CAPN3, NCAM1, SRP54, KCNMA1, FHAD1, PCDHA3, CD5L, LRPPRC, NOS3, ASH1L, ERO1A, ITPA, SFTPD, IGFBP5, ATF6, HABP2, PTPRG, ZFHX2, FBXL19, ECM1, COL1A1, APOA2, FGA, UBR4, GIMAP4, NOTCH2, PGLYRP2, TIMD4, SPTBN4, TUBB4B, MB, SERPINA6, HECTD1, MTPN, NR3C2, FSTL1, RPS6KL1, DMKN, ALPK3, TREML1, TXN, COMP, IGF1, ARHGAP31, VCAM1, CRACDL, CTBS, HK1, SMARCD3, MTOR, AMY1A, MAST4, PARK7, GP6, AVP, LAMB3, PRRX2, SCG3, TIMP2, GSTO1, SPINK1, ABCC8, PSMB4, GSR, NIPBL, GJD2, PDCD5, PLET1, CUTA, SVEP1, YIPF3, EPC2, OGN, ZNF503, CX3CL1, SNX25, CARHSP1, CNMD, F2, HRG, LTF, L1CAM, FAM3C, FASN, C6, GPX3, APOA5, SLPI, VBP1, ZC3H11A, MZF1, NUCB1, APOF, HGFAC, CD93, FGB, ANG, CD300LG, MUC16, VASP, SOD3, SEPTIN4, TAFA2, RPS28, MYH4, TFPI, USP35, ATP9B, CFL1, LDLR, GRN, UBE2L6, FUOM, CIBAR2, GPX6, F11, COL27A1, LRG1, FAM194C, CD84, TCN2, DSP, CHGA, HP, APOM, OXT, EGFR, TNC, VAT1, CORO1A, RELN, CHDH, MASP2, POLR3B, F12, TF, HECTD2, TAGLN2, CPN2, PSMB8, EGF, BSN, TNFRSF9, CCDC126, A1BG, MTUS2, MTCL1, GGT6, AGT, ASXL2, CEACAM1, MPO, TMPRSS9, LYVE1, FREM1, SAA4, SRP68, ANKRD35, VWF, IGFBP4, DEF6, OTOG, SACK1G, AMH, FXYD2, BMP1, APOB, SRL, EXT2, ACVR1C, JPT1, FGFR1, ICOSLG, DBI, MAN1A1, HSPG2, AHNAK2, NPTN, APOA1, GOLM1, PRG4, CD14, H1-2, FEM1A, ORM1, MARCKSL1, MKI67, ARID1B, HERC2, AKR1A1, AFDN, GLE1, SGSH, RP1L1, MSTN, APOH, SH3BGRL3, PSMA4, HSPA5, ZSWIM8, LTBP4, GSN, EPHB3, TGFBR3, C1QB, CCN2, SLC4A4, QSOX1, AMBP, COL22A1, TNFRSF1B, GPR27, ADAMTSL4, EPHB6, CRP, RPAP1, VPS25, DKK3, CA2, RPS3, CHD7, BASP1, PON1, KIAA1614, CSF1, VTN, LCP1, SKOR1, SFTPB, TIMP1, ASXL1, PPIC, ERF, TPI1, KCNQ5, UTRN, VASN, PLXNB1, C8A, NUP188, UBE2N, PLVAP, CDH2, SHOX2, BRWD1, HBB, DNAH1, LAP3, GIT1, SERPINA3, MARK3, MYH1, GHR, SPINK5, AFP, SPP1, SCN9A, SBSN, CP, FGL1, DPEP1, PGLS, NAP1L1, ATOX1, SPARCL1, SHANK3, RNASE4, RARRES2, GKN1, APOD, ITIH2, CAT, SERPIND1, MYO15A, PAPLN, RASAL1, GM2A, MIF, MARCKS, SRGN, B4GALT1, NPY, HSPA4, KRTCAP3, TUBB, GNPTG, DPEP2, SMR3A, IGFBP2, KIF26A, GUCA2B, UNC45A, SERPINF1, POSTN, SFN, APOC4, GLO1, APOE, THBS4, COL3A1, HYDIN, TENM2, HAUS6, MAP4, PPM1E, LOXL1, MYO18B, C3, RTL9, MSH4, WDR81, CAMP, RETN, ARG1, CD44, CTSD, KIF20B, CFB, DCPS, BUD13, PEBP1, DSG2, PSMA6, SCG2, CYP11B1, CACNA1E, ALB, FRY, ITPR2, CEP250, AKAP10, PSMA7, CD248, UROS, BCL9, FGG, GALNT17, PENK, POLR2B, RAD23A, TNFRSF21, SELENOP, AKAP4, HYOU1, LECT2, SEMA5A, ICAM1, PROS1, CPN1, DSC1, VSIG4, PTPN13, COL4A5, HMGN5, RBP4, SIRPA, CACNA1A, MBL2, FN1, CALR, ALDOA, SPP2, DMP1, PRDX5, DAG1, JMJD1C, MMRN2, ERCC3, CGREF1, KMT2C, PRX, PSAPL1, PLTP, MAN2C1, FCN1, TTR, MYCBP2, RAET1E, PSMB7, WFDC2, TBX20, TGFB1, IGFBP3, FETUB, COL11A1, COL4A2, MFAP5, ATRX, S100A8, LUM, CDSN, BAHCC1, COL1A2, DYNC2H1, ACYP1, C4BPA, PROCR, HOXB3, COL5A2, DENND6A, CDH5, ATF6B, CNBP, TIE1, PROZ, NOS1AP, ALDOB, AKAP6, IFI27L2, PDE4B, GOLIM4, PCDH15, MINPP1, BTD, COL9A2, ISG15, RANBP2, PTGES3, C2, ZNF292, MST1, ITM2B, CYCS, CD55, NCOA2, GPLD1, A2M, LAMA2, MICAL3, ADAMDEC1, LOXL2, NT5C, ITGB2, TBC1D31, PRKDC, RCSD1, PGAM1, CLEC11A, XIRP2, SKIC3, APLP1, DNAH11, SORBS2, PGK1, MAPKBP1, RNF32, C1QC, ATP5F1A, PEAR1, MDH1, HPX, S100A9, MBD2, TCP11L2, PRNP, PSMC5, RANBP1, SERPINC1, MEGF9, SOD1, OSTF1, THUMPD3, C8G, SRRM2, FBLN1, PRAP1, IQGAP1, TGFBI, RYR3, TMSB4X, EHMT1, MGP, ZAN, REG3A, PSAP, GRK2, PDCD11, PRDX6, CFH, DOP1B, IGFALS, SYNE1, ITIH3, MTCH1, CFI, CSF1R, PCSK9, RTEL1, PCLO, BLVRB, TUBA1A, TPM3, GOT1, CLEC4F, CLU, LGALS1, JCHAIN, APC2, APOC2, ARHGAP35, CHTF8, C5orf15, IFI30, SORD, AGER, APOA4, PGLYRP1, FSTL4, ABCA4, DSPP, DGKG, CLEC3B, COLEC11, PLXDC2, NME1, CD163, HSP90AA1, CA1, PSMA1, SELL, OAF, SSUH2, B2M, EIF4G1, PI16, GRM1, TTF1, VCL, ALMS1, F7, KRT39, ACTB, BCHE, SMARCC1, ECE1, ENPP2, MACF1, CAST, UBR1, HAGH, TRMT6, PSMA5, PCYOX1, CST6, PLEC, PI4KB, SERPINF2, ITCH, GDF2, GP5, PFN1, NSFL1C, HELZ2, TOMM70, PTPRF, F10, CTSE, IGF2, ATIC, F9, PLG, HNRNPM, RYR1, ADGRB2, F8, ENO1, RGMB, GATA4, GAS1, F13B, TRRAP, SLC1A7, LGMN, CDH1, SLC9B1, UBE2V1, IFNAR2, EPHA7, TNXB, GC, EFEMP1, SERPINE2, NEB, C1R, PLA2G7, SNCA, RNASE1, HINT1, MUC4, ATP6AP1, ARPC3, PPIA, RGMA, RAVER1, TLN1, SAA1, LRP1B, SERPINA10, C5, NACA, SPON1, NWD1, SLC25A4, CYB5A, PSMB10, IL1RAP, COL18A1, IHH, GHRL, YWHAZ, DOCK11, MARCO, TAP1, PIK3IP1, TPM4, HLA-DRA, ARHGAP33, CFP, NOTCH3, LMAN2, CFHR1, RSF1, SCGB1A1, SPEN, MSLN, GPX1, GTF3C1, CAMK2D, BANF1, SBF1, TKT, ARHGDIA, ITPR1, LAMA5, PSMD9, TEK, CFD, CPQ, AGAP2, XIRP1, TRIO, STAT5A, COLEC10, SLC44A3, LAMC1, CKM, LAMP1, FBLN2, MYRF, AHNAK, F5, IGFBP7, IL2RG, BRCA2, SREBF2, ZNF646, EIF5A, TFF3, S100A11, ORM2, OTOF, LIFR, BOLA2, NOTCH1, ANKS1A, SCN5A, CMPK1, BPIFA2, UBR5, STAB1, DSC3, TUT4, KIF11, CALM3, MYO1F, PCDH17, AKAP9, CACNA1G, ADAMTS2, LRP1, APOC3, KNG1, ZBTB18, DDX4, MET, CACNA1C, TMTC3, MED1, GDF7, C4A, FAT2, KLKB1, CTSZ, INTS1, PSMB6, POLR2A, HNRNPA2B1, RMND5B, ADAMTS1, FAH, MASP1, CAPNS2, RAB43, HTT, SERBP1, CHD8, CBR1, P3H1, PROC, CST3, COL5A3, PPP1R26, ADAMTS13, ABCA12

Column: pone.0007916.s013.xls-Sheet1-Table_S8
Caption: give p-values that are unbiased by the multiple blood draws from the same women (**Table S8**)  Summary statistics for the Generalized Estimating Equations (GEE) methods to adjust for surgical collection conditions.(0.02 MB XLS)  Click here for additional data file
Genes (24): DKK3, LGMN, GRN, ADAM17, LCN2, RARRES2, TGFB1, TIMP1, PPBP, VWF, CDH1, THBS1, TNFRSF21, PI3, LYVE1, ALCAM, AXL, NRCAM, VCAM1, MET, ICAM2, IGFBP2, CD14, IGF1R

Column: pone.0007916.s009.xls-Sheet1-Unnamed_2
Caption: markers for ovarian cancer identified in both the mouse plasma and ovarian cancer cells (**Table S4**)  Detailed information about the 58 proteins found up-regulated in the mouse model plasma experiment and enriched in the human cancer cell data.(0.04 MB XLS)  Click here for additional data file
Genes (57): CTSZ, FSTL1, APOF, CCN2, CFP, CTSB, SIRPA, THBS1, NOTCH2, DKK3, IGFBP2, PCSK9, GRN, SHISA5, LCN2, CNBP, WFDC2, IFI30, FASN, CLU, RNASE4, FBLN1, CFL1, PRG4, TNC, HERC4, MARCO, MIF, KNG1, APOB, C6, CTBS, HAGH, F11, SERPINA3, PLXDC2, MMP2, AHSG, FBLN2, IGFBP4, C5, LYZ, TIMP1, ITIH2, CFH, PROCR, TGFB1, C9, PROS1, CTSD, ITIH4, LRG1, ATOX1, RARRES2, VCAM1, PTGES3, EEF1B2
